Paper: PMC5879454
Gene lists read by software from the paper's tables and supplementary files (Rummagene). Names were converted to human gene symbols, whatever the organism studied; row order is not kept.

Column: fphar-09-00270.nxml--Target
Caption: Table **2**  Referenced and predicted targets correlated with constipationACHEADORA1CNR1CYP19A1ESR2PTGS1PTGS2
Genes (7): ACHE, ADORA1, CNR1, CYP19A1, ESR2, PTGS1, PTGS2
